Paper: PMC11084481
Gene lists read by software from the paper's tables and supplementary files (Rummagene). Names were converted to human gene symbols, whatever the organism studied; row order is not kept.

Column: ijms-25-04989.nxml-Table_1-Gene
Genes (13): CDK6, CCND2, ESR1, CCNA2, CCND1, CDK4, PCNA, CDK2, CDK1, CCNB1, CDKN1A, GADD45A, CCNE2
